Paper: PMC9714320
Source: Rummagene, which extracts columns of genes from supplementary tables. Genes are given as human symbols even where the study used another organism, and not in the table's order.

Column: vbac079.nxml--Genes
Caption: were found to match the R2s calculated using the identity (1) (Tables 2 and **3**)  Significant and explainable gene predictions at different FPKM thresholds using various radiogenomic models in the HNSCC case studyNR0B1PLA2G2AMALCLDN16PRDM14VRTNLRRN1MECOM
Genes (8): CLDN16, LRRN1, MAL, MECOM, NR0B1, PLA2G2A, PRDM14, VRTN
